Paper: PMC6889426
Source: Rummagene, which extracts columns of genes from supplementary tables. Genes are given as human symbols even where the study used another organism, and not in the table's order.

Column: 41416_2019_552_MOESM1_ESM.doc-0-Gene
Caption: The methylation states of CDH**1**  Supp. Figure legends and Supp. Tables
Genes (6): CDH1, CDKN2A, COL2A1, GFRA1, SRF, ZNF382
